Paper: PMC11906366 (part 1 of 2)
Gene lists read by software from the paper's tables and supplementary files (Rummagene). Names were converted to human gene symbols, whatever the organism studied; row order is not kept.

Column: 41556_2025_1626_MOESM3_ESM.xlsx-Table_S2-Supplementary_Table_2_Genome-scale_Perturb-seq_targeted_primer_panel_genes
Genes (372): PSMB6, HELLS, BCL6, PIH1D1, PRIM1, LCP2, SHMT2, TEX19, NCK1, TAF15, CCNB1IP1, TOP2A, SELL, BCL2A1, WIPI1, GTF2A2, PTPN6, TTF2, ANP32E, CANX, TRAT1, NFKBIA, SLC7A5, GCAT, CD3E, SOS2, CD226, SAT1, FXYD6-FXYD2, PTPRC, SND1, TMED7, HERPUD1, ADRM1, PSAT1, CXCR3, EXO1, IFTAP, FOXP3, SDF2L1, CDCA4, RORC, LGALS1, HSPA14, TARDBP, GZMB, TIGIT, RGS18, CDC5L, RAG1, DDOST, LAG3, CARD11, STEAP1, HLA-DRB1, HCAR1, DPF3, PTGFR, CIRBP, CLSPN, PSMC1, ERP29, YWHAQ, PRKDC, E2F2, H2AC20, TUBB4B, RFC3, XBP1, MT1E, MANF, BMP10, IER2, RAG2, MAG, CALR, IRX2, LYPD3, NFATC3, IFNGR2, NDUFB4, TEFM, NASP, ZFP36, MALT1, MYC, NDUFA8, SOCS1, PDCD1, PSMD7, PPP1R2B, PIK3CD, ICOS, FTL, MAP3K7, KCNH8, PCNA, TOX2, CDC45, H2BC5, GRAP2, SH2D3C, CD44, RPN2, SLC1A5, IFT74, CD40LG, NFATC1, GLIPR1, UBASH3B, LRRN3, IL16, NCK2, PSMD4, EPAS1, NELL2, ZNF280D, CD247, ITPKA, THAP9, ETV5, ZCCHC8, MZB1, PIK3CA, SELENOW, KRT1, ENPP1, ENPEP, JPT1, DNAJB11, H2AC14, PSMC3, NR4A1, ANXA2, DUSP6, LGALS3, CASTOR1, CDC6, IFT25, PSMA2, LSAMP, LONP1, MAPK8, IGFBP2, CDK1, RTN4, FYN, PPP3CA, MSH2, PSMC4, MYBL2, IDH3B, FIGN, CXCL8, GBP5, NMT2, PAIP1, PI16, PPIB, CDK4, CD69, ZWINT, S100A10, SH3TC1, SLC7A11, NFKB1, NABP1, ZAP70, GBP2, RAB11FIP1, IL2RA, TNF, CD28, ATF5, NDUFS6, SLBP, VAV3, TPX2, GPR68, VAV2, PDIA4, TNFRSF9, FIGNL1, TRIB3, PRDM1, EGR1, NDUFC2, SOD2, PSMD11, PSMD13, ELAVL1, COA1, PSMC5, ATP9A, VIM, MYO7B, HAX1, ABTB3, GINS2, CCND1, SESN2, USP1, HIVEP3, BANF1, PSMB2, ADARB1, IL7R, CAMTA2, CDKN1B, SSR2, ISG15, CP, MBP, JUNB, RBBP4, PDIA6, JUN, RPA3, LIMS2, NDRG2, LSM12, ZBTB16, FXYD2, GRB2, UQCC3, PIK3R1, IER3, IL21R, C9, DUSP2, CCNE2, MCM7, TCF7, PSMB3, ZFP36L1, H2AC17, PSPH, LSM3, TRAM1, DHFR, LBR, CKS2, H2AC4, EZH2, TBX21, HMGB2, OSGIN1, TP53, PLEK, DGCR8, CRPPA, IFNG, H2BC4, ITK, PSMD3, IL6, UFD1, SSR1, CCPG1, MAPK9, TPR, IL4, HCK, EGR2, CHAC1, FANCI, NLRP11, RGS8, PCK2, SQSTM1, CDKN1A, IL2RB, NFATC2, NEIL3, CTLA4, VAV1, PPP1R1C, RNF41, PRDM8, SNRPC, VEGFA, GNPDA1, IGLL1, GATA3, KDELR1, CCR7, HIVEP2, H1-5, MAP2K1, PLP1, P4HB, IRF4, PSMD6, MYDGF, CXCR4, ANTXR2, TGFBR2, DDIT4, GLDC, CFLAR, MTHFD1L, DNAJC3, TF, PRTFDC1, KLRB1, JUND, IL10, DNMT1, IDH1, CXCR5, IL9, KLF2, IL5, PHGDH, CFTR, TAPBP, MT-ATP6, GZMA, OSTC, LEF1, SERP1, PLCG1, MTHFD2, HSBP1, TNFSF10, PTGS2, PDIA3, LIMA1, PAK2, HYOU1, CAPG, IL32, MKI67, ETFA, GNLY, ODF2, DNTT, IL26, NRIP3, IL22, SEC13, EGR3, GPNMB, PSMA1, TSHR, MRPL36, LETMD1, GMNN, PRF1, CSNK2B, MTTP, TAF1D, VBP1, IL13, MAP1A, KRAS, RGS3, GLO1, LPAR4, ADTRP, PAXBP1, MCM3, DROSHA, CCND2, KDELR2, MT1F, H1-4, SEC61B, IL2, BZW1, FOS, PSMD12

Column: 41556_2025_1626_MOESM3_ESM.xlsx-Table_S3-Unnamed_6; 41556_2025_1626_MOESM3_ESM.xlsx-Table_S3-Unnamed_7
Genes (10): BIRC2, PRKCA, BRD4, HDAC2, MAP3K14, TLR1, NFKBIA, CCNT1, NELFE, NFKB1

Column: 41556_2025_1626_MOESM4_ESM.xlsx-Fig3c-gene
Genes (1681): MICAL2, ODF4, PLXNA4, CEP128, TTBK2, CLDN9, SRP9, FZD2, ANKS1B, CAMK2B, LMOD3, RTP1, ACP6, RPS23, ASCL1, RHAG, FBXW5, SKIL, MFAP3L, OR4X1, RPN1, CHSY1, RAB40C, SERINC5, KCNA2, AMHR2, DNMT3B, FMO5, MAPDA, KLHL10, PJA2, ISM2, RNF25, MMP1, TNFRSF1A, TRADD, AOC1, RGMA, SNRNP25, OXA1L, LGALS7, EVC, ZNF155, RPL8, NOP56, CLCN7, PDK3, OSGIN2, NIFK, ENOX2, MYC, IL19, ACSL6, CARD11, LIMD1, HSPA8, PTP4A2, PPP1R16B, ALOXE3, NRL, DHX37, HOXD3, MCCC1, TMEM31, MAB21L2, FAT2, TMEM200A, TRIM32, ABCC1, IST1, TBC1D8B, SPRY2, CHRNB1, NR1D2, ZFHX2, MAPK13, ITGAE, AXIN2, SPAG7, GFER, ZNF736, CNNM4, EZR, RPS26, CTSE, HMOX1, RNF170, DNAJC3, PLD6, GPATCH8, ASTN1, FLYWCH2, TMEM185B, DHX8, YWHAQ, OR5J2, ID4, AOC3, TADA3, TRERF1, CNTN1, S100A11, ESRRB, GAD2, GBF1, WDR4, USP36, TAF1C, SCML2, POLR1E, CFAP46, CCDC27, MCHR1, ATMIN, NLRP6, IFIT2, HERC5, MAOB, GAD1, HEATR5B, KIT, KIF19, ADTRP, DUSP14, C21orf58, ZNF17, SCN11A, C3orf22, TMEM63C, DPH3, ZNF311, HELLS, CMPK2, VANGL2, PTTG1IP, SUSD4, MFAP3, CAPS2, MED8, ARAP3, PARPBP, HSP90B1, MICAL1, POT1, PRND, WDR24, C16orf46, ADGRG3, ISG20L2, FAM53C, RBM18, MPP4, GTF2H1, NR6A1, PRG2, ANKRD1, ROCK1, TANGO6, FGF8, KCTD11, ANGPTL1, LGI2, NKAIN2, RPN2, THOC3, STX12, ORC3, DSC3, LCOR, PRPF38B, CNGB1, EBF2, TMEM210, CUL1, SUPT4H1, LINGO4, UGT1A8, IGSF10, PGK2, CPSF1, ZSWIM5, KIAA0753, ANXA2, CYP4F22, ESM1, PRMT5, DKC1, ETAA1, CSGALNACT1, MON2, ZSCAN9, CNNM1, PCCA, ZNF333, NT5M, SSC5D, RPS6KL1, EIF3B, AGPAT2, PAGE2, CHDH, SHOX2, RSL1D1, CYP24A1, LAS1L, SMARCA2, VPS51, GCM2, PHOSPHO1, PLEKHH1, LRRC3B, DAZAP2, NCOA3, CYP11B1, TAF2, BOLL, TMPRSS2, MAP7D3, HIF3A, PLBD1, ACOX1, CSK, DLAT, OR9Q1, C9orf40, ITGAM, EXOSC2, FKBP11, ZNF670, EIF3M, CHKB, EIF4E, CPA6, CCT6B, TGM2, TPH2, XPO1, ADGRF4, SRSF11, POLR2E, TSHZ3, TLE2, MFAP5, RBBP8NL, SLC2A6, L1TD1, NEK6, MMD, HSPB7, MYOC, CMIP, ZGPAT, NPR2, PHAX, SPIN1, PMEL, MGAT4B, KCNA3, OR13C9, AWAT2, TOMM22, TMEM135, SMC1A, GPRASP1, RWDD3, ZBED11, TXN, ZNF559, CAV2, SMIM14, HSPE1, TCL1B, INSIG2, MAP3K7CL, EFCAB13, AK9, MECR, SNAI1, IQSEC2, WDR18, PSTPIP2, CDH5, ADRA2B, HOPX, GSR, A2M, NOL10, MGAT4C, CBY1, CRIP2, TRUB1, YBX1, AIMP2, STT3B, AP5S1, RAPGEF2, ZNF114, GK2, SHCBP1, HLX, TMPRSS5, CFTR, CASP10, NOL6, VAV1, SLC25A29, FOXJ1, MFN1, MYL6, EPAS1, UXT, COX15, CBX2, KCNN4, TSC22D1, TBC1D2, PCYT2, TAF12, OR52J3, NEURL1B, INPP5A, SLC7A3, HYOU1, GTSF1L, ECHDC3, KRT77, SIK2, VILL, PLA2G2F, TFR2, PDGFA, NT5C2, HDGFL1, CDH9, KRT75, DHX15, ACKR2, EXOSC9, ISLR2, ELAVL1, NUDT19, MMP3, OR1K1, TMEM120B, GPR149, IL12RB1, COG8, OR10A3, CT83, HADHB, CYLD, CDKL3, FAHD2B, DCDC2B, VPS4B, PGM5, SOHLH1, THEM5, CXCR4, GPR119, DCAF13, PES1, SLC25A3, TMEM234, MSL2, STMN4, CEACAM7, MTCH2, NAA50, ELOVL5, SPIB, PKLR, ADGRG4, LIFR, ZNF473, PER1, RABIF, LRIT2, PRMT1, ALDOA, PPFIA2, ALKBH2, LGALS13, ZNF652, BCL11A, PRCP, CYP27C1, SRSF10, DCTN2, KCNJ5, CDT1, PRR29, ACSF2, DERL3, SPDEF, ALB, CKAP4, SMARCA1, SNTG2, DDX54, GALNT5, ZCRB1, RPL17-C18orf32, AADACL3, SLC5A5, PM20D2, TMEM215, B3GALT2, FAM180A, LRRC15, CYTH1, GPR35, RECQL5, ETHE1, SNAPC4, TAF8, ZNF850, SDK2, APOBR, IFNA1, CACNA2D1, YWHAZ, COCH, EFHB, PRUNE2, CHST8, BLID, C20orf203, TKTL1, MAFG, QTGAL, SLC10A3, LCN9, FAM120B, SPTBN1, SLC35B1, TMEM106A, RBMS3, PSMG2, ERMAP, CKB, SUN5, ASAP1, INPP5F, PARD3, OR6C65, CSPG4, GMIP, IL3, DLK1, GART, GLI2, TFCP2L1, NAT10, NSD1, MBOAT7, SYN1, SFRP5, LRRC75A, MAP7, PTGDR, OPALIN, ADO, RPS8, CCM2, TRIM35, XDH, PRSS22, ARSJ, EID2, NXPE3, ITGA9, RP9, NOD1, ZNF844, XRCC2, MLF1, FIGNL1, SLC12A2, ZC2HC1C, BPTF, COL6A1, CDH3, PTGS2, CYP3A5, SPIN3, ZRSR2, DLGAP3, CYP2C19, NOB1, SLC7A8, UBFD1, PLIN1, SERPINB9, FOXJ3, ARSI, NKIRAS2, PMF1-BGLAP, MED9, ITIH4, LYVE1, HSPD1, CCL8, CIMIP6, NHP2, ZNF576, GPR82, CXCR1, IL1RAP, PHLDB3, MVD, RANGAP1, MTMR9, TMED2, UHRF2, OR6M1, IQCH, MUC21, UBAC2, MFSD12, NINJ1, UTP23, SLC25A27, TMPRSS9, MBIP, ANKRD2, SFXN4, SLC16A2, TMEM100, CCDC112, CAPZB, ORAI1, SPRED2, USF2, LRRC38, PAX5, SEC11A, CCR5, TOLLIP, ALG3, PMF1, NXN, IKZF5, TEX2, MRO, ADAM10, ACHE, CNTNAP5, LONP2, ADGRA3, CNGA2, GRB10, RPL10L, MECOM, SLC22A12, PMPCA, MMRN2, STXBP2, UCN2, OGT, EIF4A1, SNRNP40, APP, ITPRIPL2, DCAF4L1, TPBG, THAP11, DNASE2B, ATP1B3, NET1, NUFIP1, PYDC1, DRC12, HAT1, ZNF428, ACYP2, FHL1, SMPDL3B, DHRS4, OR5H14, ALG2, PURB, C19orf12, LCTL, BOLA3, SH3PXD2B, ANAPC1, PGLYRP1, RPL9, CHRNA9, GNG4, GLT6D1, TSR2, EMG1, ZPR1, KIF17, PRAME, ERCC3, RBL2, ZNF512B, GALM, KDM3B, EIF4E1B, UBE3A, TMEM258, ANKS3, RRP36, WDR26, RXFP4, MAVS, SLC25A48, PIWIL1, MYH15, CC2D2A, ADAMTS6, CD72, CCR3, MVB12A, KRT39, HDGF, KPNA2, PDCD4, SGSH, ABCB7, EEF1G, RPGRIP1, TMEM127, PIAS2, TMEM52B, GMPS, VHL, GPR22, HTR6, CYP3A7, SPTLC2, RUSC2, ZPLD1, DGAT1, ZNF816, DEFA5, ERF, GUF1, PKD2L1, GLYCTK, EEPD1, PSENEN, CMPK1, SACM1L, ZNF112, TACR3, WFDC13, GTF3A, MCOLN1, NPTX2, MDC1, POLR2K, FAU, CDC14B, RCAN1, LIAS, LAIR2, HAP1, SPANXN2, CHD1L, TECPR1, MS4A2, EIF3I, SOST, NEU4, BLK, RPL6, VAMP1, CDIPT, APOBEC3H, UBE2I, ARPC1B, GMNC, TMEM254, ERBB4, TELO2, IGFBP3, EMC7, N4BP2L2, ORC2, UTP18, ZCCHC8, CCDC66, SPMIP3, CENPM, CD99L2, SOSTDC1, RELA, ZNF76, ESRP1, GIMAP2, PHYHD1, FZD3, B3GALNT1, GMDS, PIK3C2B, TSLP, WDR46, CLNS1A, OR2M7, ILKAP, MUSK, LHFPL2, GNA12, SCGB1A1, RLBP1, MAGEB17, EHD3, KIF3B, CSN3, EIF2B3, NAA10, PRR32, GCLC, C2CD4B, KCTD14, ZSWIM2, POLR1H, PCDHGA11, CPSF4L, MAK16, PDCD11, VSTM2A, PWP2, GPAM, ZDHHC3, PABPC4, NHLRC2, SPTBN2, MMS19, LHFPL4, OR51E2, PROZ, PGAM1, NAPSA, NUP43, COL9A3, RASGRP1, DBF4B, LTB4R2, FAM174B, TRIM22, TOR1AIP1, KCNG4, CHD1, MED11, MYBBP1A, PLA2G4D, RAPGEF3, CLDN15, PEX14, CNTD1, SEC61B, SPI1, HDHD2, DAPL1, SESN2, CD36, OR9A2, C6, TAS2R14, HOMER2, ATP6V1B1, ZBTB7C, CPXCR1, EDRF1, ZNF3, SERINC3, GJD3, ATRIP, MASP2, CPNE9, PIK3R3, SHROOM4, USP35, SYCE2, FRMD1, ACTMAP, REN, RPL11, PTPN1, RERG, NOS2, CORO2A, EQTN, TPRX1, DAD1, PLIN2, PUF60, SLC16A3, GTF3C1, ZNF436, MLH1, TP53RK, COL5A2, RPL37, POP7, PDRG1, FBXL17, PDCD2L, GATM, SMNDC1, NUS1, GCM1, LSM12, VEGFB, TCAP, HSD3B7, OR1J4, TCN1, TRPV4, SEMA6A, CEP55, SUSD1, MAP3K3, SPTSSA, POU5F1, STK25, EPHA8, CHST7, ROMO1, FBXO15, RPS19BP1, HPRT1, UBA52, E2F8, TMEM256, COL6A3, CCDC144A, ARMC7, TMEM40, WDR77, NIPA2, INTS4, TFRC, FAM13A, KLHL28, UTP6, ABLIM1, OR8J3, DEK, KCNIP3, CNGA4, NDUFA9, ZNF589, CHRNA6, NTN4, NXNL2, PLIN3, WDR27, CLIP1, CTAGE1, NCKAP1, PRKAR1A, EIF2S3, RAB22A, AFG2A, PLAT, NELFCD, HSCB, TIMM13, HACD1, ZNF622, DSTN, RXRB, TEAD1, KMT2D, ZHX1, CMSS1, MTX3, AFG2B, DAXX, COL24A1, UBL4A, SPATA21, GRIP1, NOP16, PWWP2A, EXOSC8, LRRC34, ZBTB41, TAF1D, EVC2, ZFP36L2, IMMP1L, PFN2, NOP2, CD4, NMD3, KLRG2, VKORC1, CD247, CCDC120, MAMLD1, FGFBP2, NAA25, FYCO1, NOP14, FAM170A, PABIR1, EDF1, SCHIP1, TRIM24, SRP14, PHYHIPL, OR5M9, EIF2S2, ZNF232, SRSF1, NAA11, PBK, DIRAS2, ERICH1, P2RX7, MAZ, NGFR, TIPE3, ATAD1, TBCE, FAM209B, TEX10, CCDC8, FRMD6, OR10G8, ASPDH, C2, FAM47C, BMP7, MORF4L2, PRRG1, GOLGA7B, GEMIN8, SPOCK2, GALNT13, HPSE2, MGARP, MORC2, BAMBI, RPP21, TRIM77, CEACAM19, PDGFRA, ENTPD5, INHBA, LEPROT, PRRG4, PMPCB, ECE1, ZNHIT3, TM9SF4, GOT1, ABCF1, EIF2B2, SOBP, PCSK2, RPL5, MFSD2A, METAP1D, PTPN18, SMG1, ZNF763, YRDC, SLFN12, TIGD3, IFT56, SGK2, GNLY, IMP3, RPLP0, PDZD8, EVPL, HSPB8, DDX60L, SLC35A3, PSMD12, MYL3, SLC35F1, BHLHE23, CCT7, MICU1, SPATA6L, IFITM10, TNK2, DUT, GRXCR1, NCCRP1, FUNDC1, TBCCD1, FBXO40, GUCA2B, ZNF526, ELP5, EIF6, RAI1, SNX15, GPR88, SCN2A, MAS1, MED19, CSRP1, ATP6V1B2, ARNT2, DUSP21, LCP2, PRELID1, RHBDD2, COMMD10, FAM135A, RAPGEF5, CHORDC1, BRCC3, SENP1, PHB2, SLC7A6OS, EIF3H, GRHL3, LSAMP, ZKSCAN2, MSTN, RSPO2, LUC7L3, SLC1A3, BCAS4, SLC9A9, CIAO1, UTP20, CD164, ZNF441, ZNF75D, GNAT2, HTR2B, IFRD1, SLC24A5, PIK3CD, HHIP, SEC63, ZCCHC2, B4GALT2, CCND3, ICAM4, KLRB1, GTPBP4, RESP18, CDKN2C, GGN, STC1, SDC4, SEZ6, AHNAK2, YIPF1, MGAM, TRIOBP, XRCC6, SLC12A1, SDCBP, NBL1, IFRD2, SLC12A9, ARHGAP35, CARD8, CD28, OAZ2, NDUFS6, LVRN, FAT1, TMC1, TMX1, CYP51A1, C17orf67, CALU, CAMK2A, ELOVL2, TMX2, ACR, B9D1, BIRC3, RPS18, VPS26A, KLK12, EBPL, CDH11, PNPLA2, EWSR1, ATRN, ALS2, MYBPC1, XKR6, IRX1, EXO1, SLC7A7, PRKCH, SLC25A52, CCNH, KLHL3, ENTPD1, FIGLA, MYO10, LSR, ATF7IP, RRP12, ZMYND15, YAP1, BFAR, IFI27L1, CDK6, RGCC, GMCL1, SLTM, CREBBP, UGT2A1, DIS3, PSMG3, SLC27A2, CTU1, AMN, TP53I11, TRAPPC10, IL22, USP6NL, OR10K2, ZIC4, ZBTB34, OR6X1, XRCC5, NEK5, TTI2, NMNAT1, RNF216, MRGPRG, DHX33, POFUT1, PHGDH, KANK3, SCGB1D1, IARS2, BMS1, DEFB126, CEBPZ, TGM7, PLD4, PPP1R35, RTCA, ZBTB8B, EXOSC4, ZBTB43, PRPF8, NOL12, LBX1, PXDNL, ANKRD54, ADGRG5, DOK3, HFM1, TTC12, GSX2, SEMA4A, REXO1, SEC62, GOLPH3L, VGLL3, CCL13, SGK3, POLR3E, CD300C, NLRP12, GALK1, METTL24, KIAA1586, DENND1A, RSPH3, SLC30A8, ILF3, NDC1, MAP3K12, HOXA4, SEH1L, IGSF1, ERCC2, TMEM205, HAUS7, COG2, PARP11, USP45, CTXN3, NAF1, NF1, FAAH, CHRM3, TSEN15, FRMPD1, TLR2, CTPS1, GJC2, PHF2, PSMG4, FXR1, UBXN1, PTGER2, FAN1, RRP8, CLDN5, RPL31, PDPK1, EIF3J, LIMCH1, KCNK16, PHPT1, BLOC1S2, FER, FKBP8, CEP57, APMAP, THAP6, CCAR1, EFCAB7, FNDC1, PFDN6, KLC1, B4GALNT1, SEMA7A, GCDH, SLC24A2, MX2, NFS1, DPAGT1, SERPINB1, AQR, DNER, OGFR, ZNHIT6, ASIC3, ANKRD34C, TRIM2, DGCR8, IKZF4, TMEM201, C19orf47, SLC35A4, IGIP, PPIC, BIVM, MCTP1, ZNF624, BOP1, ABCC9, ACADM, APAF1, ZFYVE9, MTFR1L, ADRB1, FRRS1L, RPS5, ZMYM5, RPS11, RPS24, EIF4A2, SEC11C, ATG7, ZFYVE16, TBC1D23, LOXL4, ENAM, RAB9B, GCSAM, WNT10A, NRROS, DDX6, GNAT3, EIF4G1, MT1M, MUC6, NAB1, EPB41, KNCN, CD1C, GK5, PRDM12, SAXO1, ARAF, B4GALT6, MYL7, TSPAN18, TRMT112, PGK1, HUWE1, CCDC124, UPB1, KLHDC4, USP43, ZC3HAV1L, ST6GALNAC3, TAF6, PLCL2, SCT, CENPQ, POLR2L, AGER, SYP, UBAC1, PIP5KL1, AQP3, GATA3, KCNN3, CELF5, LHPP, KIAA0232, TBC1D21, FOXR1, SIL1, TIGD5, AVP, STAU1, OR4D11, HSPBP1, RDM1, SDHAF3, GSTCD, TTC3, HMHB1, CRTC3, BRS3, DYRK4, SGSM2, STAMBPL1, SPATS2L, SLC16A1, ARFGAP1, VPS52, CUX1, OR51S1, GMPPB, ALG13, CIMIP2B, TENM1, DOK7, UBQLNL, CSMD2, AK2, MAGEC1, NUDCD1, C6orf58, RGSL1, GRPEL1, STAB2, GPN1, E2F4, SPMAP1, SCRN1, C1QL2, LDLRAD2, KLHL18, RASA3, CENPB, RPS28, TOMM40, NUDT22, SLC25A23, SIN3A, CALHM2, KCNJ15, HOXB1, PALMD, PPP1R36, MYCBP, FRMD5, BET1L, PANK4, PIH1D2, DNAJB4, TPT1, MAPKAPK3, ENDOU, PLEKHG4, ATP6V1F, RALGAPA1, C19orf84, CHST14, FNDC8, STXBP3, BFSP2, HRG, KBTBD6, ZNF764, KHDRBS2, ETV3, NDRG2, CDX4, ZNF408, SERPINB10, PLAU, SCD5, TYROBP, FARSA, PSMB8, FRK, TSPYL1, CD274, LZTS3, UBE2B, ASF1B, RHOH, SULT2A1, MLKL, NEK9, CASC3, MS4A4A, CDC42EP5, ZSWIM6, FSCN2, ZFP37, SLC35F6, TNXB, C1orf226, HEY2, DKK1, SLC15A3, APBA3, PARD6A, VWC2L, TECPR2, DENND6B, DLEC1, CYP27A1, EIF2B4, ANO5, CCDC59, JPH2, SKAP2, EDAR, URGCP, C1S, PDILT, TMEM255A, ZDHHC5, DZIP1L, MINK1, S100P, DDI2, MAN1C1, CCDC40, KRT72, OR10H5, ZNF613, ERMARD, FAM177B, PODNL1, TRNP1, CLUL1, NHEJ1, CRCP, GP9, RAB3C, FZD8, DNASE1L1, CGN, RNASE11, MMP14, NOL7, GRIN2C, UBE2Q2, PLCL1, UBB, FAM221A, HPGDS, RAG2, LIPH, HPCAL4, TM7SF3, AQP11, RAB14, GPRC6A, ISLR, WFIKKN2, POLR3H, MEN1, SH2D1A, ATP6V0D2, RPTOR, OR5AC2, SLIT3, SRPK3, CDC42EP3, PRKCG, SNX3, TAAR1, KRABD1, CAPN3, RPS25, PEX11G, SSTR4, ZNF480, CEBPB, ACTRT1, TRAF3, CD93, DDX27, POLR3K, IRF4, AKAP8, SOWAHD, IQCF6, UTP3, DEFB114, AZU1, UVRAG, TMEM79, JMJD7, UPK1B, RPL28, RPS13, DZIP3, AIRIM, TST, OR10H4, NOS1, SLC39A6, CAMK2N2, C6orf132, CD3D, ZDHHC6, ETV2, PTH, SLC25A53, SH3YL1, RPL38, FASTK, FLT3, ZRANB3, PDE2A, MCM5, TXNDC12, STRBP, AQP9, DYNC2LI1, FBL, MYBPH, PCDHB5, VPS35, ATP2B2, GDF9, ATP8B3, ACYP1, ZNF543, AP3S2, PILRB, BCL2L11, TFF1, EP300, POLR3B, EIF3E, WDR81, EPS15, USH1G, AKR1C3, STX2, FREM3, FGF1, PSMC6, STAG2, F2RL3, BUD31, ATG4C, EML3, MPL, BRIX1, BEND4, EPCAM, RNF220, BCL2L12, RPS6KA5, RPL21, HACE1, RARA, TMPRSS6, JRKL, GPR26, MOB1A, MLF2, FAF1, ZNF484, BCAS1, SPMIP9, SMU1, TPSAB1, PAFAH1B3, NAV3, CTRC, COG3, SPATC1, DYNLRB1, POLR1G, TRIM15, CKAP2, LCK, ALKBH8, NSA2, DNPH1, MBTD1, MOAP1, TRIM50, C1orf159, SDHB, MTFR1, TPD52L3, GALNT15, CARM1, OR10H1, MRPS33, ABCA1, PPID, AMELX, CALR3, ADRB3, HRAS, WNK3, PDE1C, TTC24, VPREB1, MAPT, DLST, CA11, FERD3L, EXOSC6, CD248, EFNA5, TPGS2, EIF2B5, IL31, TSLIG1, SPINK8, PSTK, ZDHHC19, SPMAP2, TMEM41B, URI1, COG5, IMP4, TTC27, LYZL6, RPS16, PRDX1, CYP46A1, KBTBD11, RAD9B, ARPC2, DFFA, DOCK2, WLS, GLMN, APOD, L3HYPDH, SYNGR2, OR5M1, ZNF2, ATP7B, HTR3E, GNL3, SAMD4A, SART3, S100A3, SNX25, C17orf78, EOGT, STAU2, OPCML, CNOT11, RAET1L, MAN2A2, TMEM81, RPS6KA4, SYT12, PHB1, TMEM72, NDNF, ZBTB35, PRR16, WDR36
